Paper: PMC5517520 (part 30 of 64)
Source: Rummagene, which extracts columns of genes from supplementary tables. Genes are given as human symbols even where the study used another organism, and not in the table's order.

Column: 41598_2017_5960_MOESM5_ESM.xlsx-Supplementary_Table_5-Unnamed_225
Caption: (PKSP) search to identify novel putative substrates of these kinases. The resulting search produced 1234**5**  Supplementary Table 5
Genes (2371): PKD1L1, ARHGEF3, SIRPG, CNKSR1, WWTR1, HS3ST3B1, CBX6, NCAN, NOVA2, DNAH9, AMBRA1, SPATA22, UBE4B, GMEB2, EMSY, DOK2, BTBD7, OSBPL9, PRMT3, ATOSA, SFPQ, TRAPPC14, BRSK1, ZNF503, TRAIP, NRG3, LMNA, DOCK1, SCN3A, MAGEC1, SSC5D, BIRC7, SLC9A2, SHKBP1, NODAL, ARNT2, AKAP8, KALRN, MYO18B, TTLL3, TRO, C16orf86, REP15, CIC, CDK18, DCX, NUMBL, RELL2, TSHZ1, NFYC, ELN, KCNU1, CARMIL1, C5orf63, SBNO1, PCDH9, C4orf46, OTUD4, KCNH8, SLC35G4, MUC5AC, PPP1R15A, JUNB, THSD1, SLX4, ARID2, EIF4G1, ZMYM3, CLCN1, FBXO15, MON2, MLLT10, BCOR, PKNOX2, R3HDM2, HASPIN, FAM161B, CTTNBP2NL, XYLB, FAM221B, PAK4, PML, MUC3B, POU2AF2, CNOT12, ZNF341, RAF1, ADAM29, GATA4, OTUD7A, CCDC163, NID2, ZZEF1, ALMS1, TSC22D4, SSH2, ARID1A, DENND2A, ASIC3, CDK6, SGIP1, PRKG2, LRTM3, SEBOX, USP33, PLCG2, TRAF1, CFAP74, POM121, WDFY4, CRK, SPEF2, MYCL, EPN1, SLC45A1, PRDM2, HCN4, NYAP2, LIN54, BNIP5, C5orf15, C8orf82, PHACTR1, STAT4, LRRK1, SF3B1, MYO16, GATA2, SPRR3, HHIPL1, CCSER1, LIMK1, MYOM3, CRKL, MZF1, DENND2B, MUC16, BLTP1, UNK, PCNX3, NFKBIZ, RUNX2, BMI1, NRBP1, NUAK1, SERPINA10, SP4, FRMD3, NEGR1, VPS13D, BUD13, TYRO3, PSD, AGAP2, BLTP3B, FCGRT, TXNDC11, NBPF11, SLC24A1, CDK14, RIPOR1, FAM149B1, SNX14, DAB1, SERPINA9, RSAD2, GAB4, ZNF574, SUDS3, RFX1, LRRC37A, PPFIA3, REXO1, IGHMBP2, FXYD5, LOC101059915, CENPV, PPP1R13B, SYNPO2, FAAP20, WNK3, GABBR2, TMEM245, DISP1, SCNN1D, KCTD2, RIN3, CEBPA, ARHGAP8, COP1, GTPBP3, ALDH1A2, IZUMO1R, CDKL5, CNOT3, RBL2, PLEC, TOB1, AAAS, TCTN1, PDZD4, TMEM145, PAEP, NUSAP1, SPATA31A6, LMNB2, PLXND1, COMMD3-BMI1, SNAPC4, RP1L1, USP17L20, MAFA, NSD1, SH3BP5, BAG4, ZMYND15, PHRF1, KCTD18, PARP4, SYK, ZSCAN18, DERL1, ZC3H7A, SMAGP, SLITRK5, ZFYVE26, GSE1, FAM117B, ATF7IP, EPM2A, ZBTB49, DAAM1, ASAP3, ATN1, MEIS3, CC2D1A, MRC2, TPSD1, PRRT4, GNG3, FLAD1, INPP5F, MED12L, ZNF592, VWA7, PPP1R13L, CCDC88C, BRI3BP, MCM4, HNRNPUL1, TROAP, ROBO4, PEG10, RNF157, PBX1, LYST, LIME1, RRP1B, TAB3, TENT4A, TFEC, SLC13A3, LTBP3, GALNT14, ZMYM4, RELA, MTM1, DLG2, TRIM33, SLC9B1, SYNGR3, GABRQ, ZFHX4, C1orf216, WDR6, NCCRP1, THOC2, ATF7IP2, APC2, LRRC63, MICALL1, FIGN, PWWP2A, NTRK3, ANGPTL1, NBEAL2, ZSWIM6, PXK, CENPL, CAMKK2, KLF4, PHF23, DTX3, BCL2L13, PRDM11, ZNF692, BORCS8-MEF2B, ASXL2, IGFBP5, PRKAR2A, PIKFYVE, ZNF831, SPACA7, SLC7A6, FUT3, HDAC7, MGLL, GNG8, KIF1B, NUMB, IRF2, ADAMTS4, PHF21B, WHRN, PPEF2, JPH4, OR5T2, MFRP, U2SURP, RADIL, ZBED4, MUC5B, PCF11, AIRE, TTN, SH3BP1, TSGA10IP, CD68, VSIG10L, OBSCN, CD109, LRP6, HOXB2, SLAIN2, TRPM6, USH2A, PRR5-ARHGAP8, PRKCG, CCDC85A, ZBTB2, ZSCAN5A, B9D1, NHSL2, RASGRF2, MON1B, CTCF, USP17L22, OTOP2, HERC3, THBD, SETDB1, ZNF783, CGREF1, NCOA5, ARHGEF15, ZNF575, PEX14, OTX1, NPHP4, HEXD, ZC3HAV1, SPATA31A7, RNF225, CC2D2A, PLEKHH3, PIK3R5, CEP164, MYOCD, SIK3, SHROOM1, CRTC2, MUC13, ICE1, ZNF581, F8, MPPE1, SLC30A8, ZNF319, ADNP2, AMPD3, PCLO, ZIC5, MEF2C, DHTKD1, ACIN1, EMILIN3, MICAL3, GALP, PLEKHH1, NACA, CCDC18, CEP120, MAP4K4, ARHGAP17, PCSK1, GBF1, SFXN3, CDC42EP3, ARAP3, HSF1, BCORL1, NKX6-1, MATK, PRKAA1, BMP2K, ARID3A, DLG1, PGAP6, SLC26A9, SOBP, DLX3, C3orf22, SLC2A11, MXRA5, MYCBP2, GATA3, NPIPA1, PPARA, TTLL4, MAFB, CD300LF, ZNF638, CCDC174, PRR36, CABP1, DCHS2, CSF1, URI1, FYCO1, FCRL5, HMGXB4, MAP3K6, MEOX2, FNBP4, GGA2, RB1, DIXDC1, KIAA1549L, ELOVL7, ARHGEF40, PPARGC1A, PDLIM7, ETV4, PRTG, PDS5B, SLIT3, PDXDC1, CIPC, NOP10, GPR152, TMEM74, YTHDC2, GATAD1, PRRX2, LAD1, ANKHD1, PPP1R11, TRIM41, LAMP1, TRIM72, SLC38A12, TANC2, N4BP2, TMCC2, CSNK1E, FCRL1, FOXQ1, TDRD6, SMARCAD1, TP53BP1, TJAP1, EHBP1L1, PAX8, TMEM11, INTU, SPON2, NOX1, OC90, SYN1, SCLY, KLF16, PRPF8, USP6, C10orf95, PPP4R4, SALL3, ZNF526, TAS1R1, ARHGAP26, PHACTR2, AKAP3, KIAA1217, CNGA4, PODXL2, SLC7A10, ZYX, OTOF, MCPH1, MAP3K1, EPN2, ENPP3, TRMT1L, TXLNB, DENND1B, PELP1, SEMA4G, ATPAF1, C4B, C4orf50, CCDC177, CUX2, CALCOCO1, EI24, FRAS1, TMEM201, HNF1A, EPS8L3, PABIR1, FBXL8, PRSS55, MKI67, PAPOLG, KLHL17, PSPC1, LMOD2, PCYT1A, PTPRD, MCRS1, PPM1J, PCDHB8, ABCB11, TUT4, TEF, IL22RA1, ANXA11, SLC12A8, DNAAF3, LCMT2, FSAF1, CNTNAP2, ITGA7, MICAL2, GPR119, ROBO1, MIER2, MUC2, ZFP36, EGR1, RUSC1, WAC, TG, MEF2A, CASZ1, TARS2, DDHD2, AHCTF1, SPICE1, DMRT1, PTPRC, BRPF1, DHX9, DACH2, SLC6A7, ZRANB2, FIGNL2, BEST1, PRR23D2, TTC9C, KIR2DL5A, SELENBP1, BEAN1, EP400, TOX4, KCNJ16, CC2D2B, TRIM16, MSC, YTHDF3, SH2D6, FAM114A1, FNDC1, TMEM132E, KCNK17, MSH4, CROCC, ADAMTS2, TRIOBP, OTOP1, SLC7A4, ICAM1, TBX2, FANCA, CDC42EP1, NCOA2, MYOD1, HDAC11, SPATA31G1, ZSWIM4, SEMA4D, CREB5, USP54, NECTIN3, TAOK2, CFTR, CYYR1, MED13, UNC80, KMT2E, CBX2, BCL11A, FXYD4, TTC17, TICRR, F5, RFX7, PTPRN, QRICH2, ARHGEF10, SCAF1, TET3, TBC1D17, ANKRD34A, GNAI2, E2F7, DMTN, DBX1, EVPL, C6orf132, CPT2, SCAF4, PAM16, CLASP2, GPR137, UBN1, SLC23A1, SMARCC2, RTN4IP1, NPAT, LTBR, HSPA2, NR2C1, SDK1, RNF17, LCA5, PEAK1, LSR, PTK2, SP8, TWIST1, RNF149, USP10, HOMER3, IRAK1, RASAL1, OBI1, SHROOM3, PRR12, GSDMD, GLCCI1, SBNO2, C2CD5, BORA, ADCY9, USP17L24, CFAP47, KCNH2, PKP4, CEP350, DACH1, NPIPB7, CENPA, ZNF628, NAV2, GAS2L1, PRICKLE3, TCF23, NPIPB8, RARB, HIVEP1, BGN, TKFC, RIMBP3, HEPACAM, SPHKAP, DNMBP, LRRN4CL, C1orf74, HTR4, SETD1A, PIGZ, ARHGAP10, CELSR3, NHSL3, SLC47A1, NUP93, MLLT6, MATCAP1, MEX3C, C19orf44, NEK9, PRKAG2, STARD9, ZNF551, ZBTB44, DBP, DEPDC5, FBXL6, TSC22D2, ZNF142, ROBO3, DCAF5, NIPBL, FDFT1, USP17L17, DNAH1, RYR1, GTPBP1, CLCN3, PHF2, MAP2, CSPG4, PLAGL1, POM121C, YEATS2, DUSP28, RARG, PRPSAP2, STON1-GTF2A1L, HRH2, LY6K, PHLDB2, CCDC33, RELL1, SRRM4, DNAH6, KIAA1614, ANPEP, ZNF467, AKAP8L, VCAN, DGKK, SIRT2, KAT7, HEATR5A, ERBB3, YY1AP1, ZNHIT2, PTPN4, SMARCC1, BCL3, MUC12, PACS1, NADK, PCGF2, CRB1, FOXF2, TULP4, ZNF112, VGLL4, PPT2, FAT2, SNTA1, PDE12, ADRM1, MGAM2, ZNF548, LILRA2, ESCO2, PAX6, PLEKHN1, PIWIL4, DOCK10, ZNF446, KMT2B, GAK, PRDM6, RTTN, KDM8, MAGEC3, PWP2, WWC3, SETD2, TTC21B, USP32, PRICKLE1, MRTFA, LDAH, DUSP7, BZW2, MYO18A, NRG1, PPP4R3B, RAD51AP1, ENTPD6, ARID3C, DRC8, RGS14, TRIB2, UBE3C, RARA, CD320, CCDC116, FHDC1, MAPK1IP1L, PTPN6, SHARPIN, PLA2G2C, POLL, SPATA31H1, ANO8, PCBP4, RCSD1, TNS2, DGKG, GIGYF2, KCNK4, RGPD4, MGAT1, TMEM255A, NYAP1, PRSS41, PKD1, CD248, GRK4, CEP170, CAMSAP3, TSSC4, C19orf73, PSEN2, KLHL1, GON4L, UBAP2L, PPP2R5B, TRPC1, CCDC8, LOC102724159, SON, GAS2L2, WIPF3, IL21R, RBM33, KIF23, KLHL7, ATP13A5, CREB3L1, MSS51, GABRA6, DCAF8, TFEB, EFHB, ABCA2, CGB3, TMEM121B, ZFHX3, POMZP3, SEC24C, DIP2C, RGPD2, EDC4, RASGEF1C, IGSF9B, CHD4, HOXB3, BIN2, ZNF525, RARS1, KIF26B, SULF1, ADD2, RNF220, SLC23A2, TTYH1, PCSK6, KMT2D, GSX1, HTRA2, ITCH, CHD7, MUC6, ARHGEF17, ARHGAP45, SLC30A6, NCKAP5L, GATA6, PIWIL3, INSM2, MAP3K13, ELK1, SEMA3F, BRAF, NICN1, BSN, KCNB1, KIF1A, FBXL19, HSFY1, SNX31, TMPRSS9, HNRNPL, RBM7, DCLK3, OXR1, ACBD6, MED26, SETBP1, SEZ6L2, NR4A3, ZNF598, PDLIM5, ODAD3, INTS10, USP40, POU6F1, DOP1A, VWA5B2, WDR54, AHNAK2, PLEKHM2, HOXA4, PHLDB1, CLUH, SOCS4, TCERG1, TNFRSF21, C1RL, ZC2HC1B, BEND2, FCHO1, PIEZO1, SYN3, TEX2, FBF1, CASKIN2, PLXNB3, LENG8, ADGRA2, NPIPB5, TRPM7, PRR19, NPIPB15, ACO2, MAGEA8, PRR23D1, BTBD9, WIPF2, TMEM94, PNPLA1, DISP2, ARID4A, BTBD18, CIMAP1A, MORC2, TSKS, PAK1, DRD4, IRS2, SLITRK2, ALPK2, ACTMAP, DNAAF1, NCOA6, RUFY3, CHD8, COL12A1, GIGYF1, SIM2, SGK1, PROSER2, PDCD1, SLC9A3, TRMT1, GTF3A, ZNF532, SIAE, MAST4, SCAP, NTF3, MAPT, IGDCC4, PROX1, TMEM139, ZNF536, ATAD2, DIDO1, GALNT15, NUB1, NOD2, LRRC37B, TNFRSF1B, ALX4, CDCA3, ATP13A2, MADCAM1, KAT2A, MAP4, ANKHD1-EIF4EBP3, NECTIN2, DBX2, TNRC6A, KIR2DL4, SAMD14, CCDC66, DCLK2, NEURL4, PPP1R37, TAF4, RIMBP3C, RGPD5, EIF5, EPB41L1, ATG4B, ADD1, NR4A2, SCRIB, IFT88, PLPPR3, OFD1, TEX13A, LARS2, TMC6, ZC3H11B, LETM2, OSM, CCDC97, VPS37C, URB1, MIEF2, MAK, MPI, SFMBT1, PTPN12, TTBK2, MEF2D, SPTY2D1, MAST3, CEP126, BNC1, TCF7, ZC3H11A, SERHL2, FOXC1, NPAP1, HGH1, ABI3BP, ZFHX2, FGD3, ARHGEF5, DIP2A, MAPK8IP3, LIMCH1, SRRM3, NGLY1, C8orf89, PCDHAC2, HUNK, SLC35G5, NUP214, OTOG, MEF2B, CHAF1B, UBAP2, GRIN2D, ZNF205, IRF2BPL, ATXN7, PRR33, CAVIN2, OR1I1, ARHGAP21, SELENON, PLCH1, BCL9L, USP17L21, CCDC90B, TACC2, SLC8A2, PRELID3A, ITPKC, SMIM10L1, POU2F1, FHIP2B, MAP3K10, SUN2, AQR, MIDN, CIROZ, DMD, VARS1, DUX5, HPS3, OSCAR, KDM6A, FOXO1, PRR23C, ILDR1, MMP15, MAML3, CIT, TNRC18, WNK2, MAPK7, AIRIM, LNX1, GLYR1, SEMA6D, SAMD1, MSL1, FAT3, HOMEZ, KIAA1671, RGPD1, WASHC1, KIF26A, YIPF6, TEX13C, CPT1B, FOXK1, ANK3, PHC2, SMTN, FAM186B, DLG5, GLG1, PER1, RBFOX3, FGD2, SGPP2, PHC1, PRRC2B, UNC5CL, BMPR2, VPS50, ZNF318, SPAM1, FBXO16, ATRIP, ATP9B, KIF5B, PDHX, ARG2, BCAS3, TECPR1, HOOK2, DRD2, MYB, MCM2, GPRIN3, FCGBP, WASL, NPDC1, SCN9A, PLPP6, NHS, CNN2, ZNF511-PRAP1, RNASE1, BIRC6, FBXO5, INPP5J, FBXO10, SLBP, IL6R, ANAPC2, ATOH8, ELMO1, APBA1, WDR38, PARD3, HOXC4, CCDC102A, AGAP3, PLOD1, KCTD3, FRMD4B, SRCAP, GYS1, PARP1, TSHZ3, TMEM181, TAF1L, ATAT1, LIPE, RING1, PRKAG1, LTK, KCNK15, DACT1, ERF, KAT6B, IQSEC2, GOLGB1, ABL1, IRF5, RALGPS2, SOX30, OGFR, RBL1, MAP1A, PAF1, MAN2C1, NFATC4, SLC34A1, DNHD1, CDX4, FOXC2, PPP1R3F, LIMD1, ZNF583, FAM47B, CEBPB, USP17L19, NIN, SH2D3A, SPDEF, PDPR, SP2, ANKRD17, BCL6B, CBLC, STK10, CCNI2, SMG7, FAM168A, MED29, CNGB1, KDM5A, RBSN, PLEKHG6, EBF4, DNM1, ARAF, ATXN7L1, COL24A1, NSUN4, ADRB1, RIMBP3B, ADAM12, HES1, STAC2, CEP89, MED13L, RGPD3, WASF2, USP17L5, NES, BCL2L12, TMEM259, KIF18A, FXYD3, RAB3IP, OR7C1, EMCN, NBEA, SALL1, PHACTR4, TAGLN3, SHPK, ACR, SLC9D1, THPO, PCARE, MAP7D1, TRIM24, NR4A1, ZBTB32, CSMD1, SYDE2, CCNK, GAS2L3, AKAP1, MYBBP1A, FOXN3, ASH1L, CEP170B, DRG1, NSG1, TLE3, INSYN2B, TAB1, PDE4DIP, TNS1, SHANK3, MGA, NCAPH, OSGIN1, PROB1, ARID4B, TRPC6, TADA2B, MKRN1, USP17L13, RAPGEF1, CTTNBP2, ZNF358, STRADA, EPAS1, SASH1, GFRA3, XPO4, ERP44, ROS1, RGS12, ZCCHC8, RGS3, SOS2, CES2, PKN1, SLC51A, PRPF40A, SPINT1, MMP3, EIF2A, ENDOV, PPP6R1, EPB41L4B, SRCIN1, PNRC1, MARVELD2, TFR2, FKBP15, TSLIG3C, SLC6A17, ADGRG4, SPATA31D4, FIBCD1, RTN4, IRAK4, HNRNPLL, DGCR8, FARP2, CGB1, SLC12A3, ACACB, DHX37, KSR2, VWCE, FAM227B, FRMD4A, MBTPS2, NYNRIN, FGD1, SELE, CCDC74B, SDHA, CPEB3, GALNT7, TNFAIP1, RPRD2, RUBCN, ZNF836, PPP1R12C, ATOH1, SPATA31A5, NPIPB6, KIAA1549, WASF3, CD46, MYO9A, CEP250, HCN1, TRDN, ARHGEF18, ZNF106, RANGAP1, WDR11, GRIN2A, PLA2G4F, MYO19, HOXB4, ZNF511, FBXW4, STX4, IRX3, DZANK1, VSIG1, MED16, OVCH1, NFATC3, QRICH1, PLPP1, GTSE1, PRRG3, TENM1, PGM2L1, DACT2, EPS15L1, ARHGAP27, HERC1, SACK1B, HUWE1, HMGXB3, LYPD8, NOL4L, CADPS2, NKX2-4, SYNRG, PHOX2A, CD6, DNAJB12, KL, NFATC2, ZDHHC1, SUGP1, PAX2, CDIP1, GET4, USP1, CCDC74A, CAMSAP1, ADGRB2, PRDM1, PDCD6IP, CACTIN, GGN, STON1, SHROOM4, PIWIL1, HYDIN, RRP12, CNTN3, SORBS1, POLR2A, XIRP1, FMNL2, GNPNAT1, PSMB10, MTCL2, CREBBP, PSMA6, RECK, TEX14, ACOT13, NUP88, C1orf162, SNAP91, TJP1, IRAG1, RGPD8, NUP153, CCND2, JCHAIN, LYSMD2, SSUH2, NDUFB8, GAB3, FUBP3, PRR23A, BHLHE41, RGL2, GP1BA, MTUS2, ATF6B, SEMA4C, AGRN, BAAT, OR7C2, OVGP1, HEYL, GAREM2, ALDH2, UVRAG, USPL1, TTC31, TRPV4, ADAMTS19, RNFT1, CENPW, KIR2DS4, AGBL5, KNL1, TOX2, PGBD4, CASC3, ADARB1, SYNPO, SERPINA12, BLTP3A, ERVV-1, NFIA, PPP2R2B, FOXB1, TNIK, COL27A1, IER5L, VPS13A, EPPK1, VPS13B, FARP1, IL4R, C11orf24, USP17L26, SRPK2, SLC35G6, INTS7, TMEM132A, STX7, SEPTIN4, RAET1E, EP300, EARS2, DPF2, PERM1, SLC35F1, PCBP2, MAST2, SLC17A2, PHLDB3, MUC19, CDYL, ANKRD11, USP17L10, DND1, OR2F1, PCDH11X, CLN3, ZMYM1, GFRA2, KAT14, C21orf58, TRIO, RGS7BP, ATG2B, EGR4, LEMD3, MED15, CEP85L, ABRAXAS1, SRRM1, BANK1, LACTB2, RLIM, DUX3, TANC1, COQ6, SYCP1, LRRC37A2, RALGAPA1, PRPF3, FAM110A, FOXD4, ZBTB16, PLD3, CLCA4, CYP2W1, PHF12, PLEKHM1, IL12RB2, USP17L11, CCND3, CHRNA2, MAML2, CMIP, ZDHHC5, EPN3, TEAD1, SPATA31C1, CBFB, FHOD3, IMPDH2, KLF13, PPP1R26, AKNA, MAP1S, TMIGD1, CLSPN, PCNT, HAGHL, NICOL1, CSNK1G2, CACNA1I, UTY, SLC2A4RG, HSD17B12, CEACAM19, INO80, FER1L5, SLC9B2, NAV3, SPACA3, IFI16, CDAN1, SPATA31A1, CTDSPL, INTS11, COL20A1, KCNH6, HECTD2, BNIP2, MUC3A, PRR30, THSD4, TMEM200C, FOXRED1, FLNA, ESPNL, IGSF10, OR5T1, DCLK1, SEC16A, ATG4D, RC3H2, PTPN3, HS3ST4, SLC6A9, TMUB1, KATNIP, MRPS14, KRT15, UBL7, EFS, MORC1, AUTS2, GAB2, TNFRSF19, CHAF1A, CASP7, PTPN23, CFAP70, CHD5, FBXL7, FUT5, NFIB, DUX1, PLEKHA7, ATF2, ZNF804A, ZSCAN1, DOCK2, REPS2, KLF6, OLFML2B, DOT1L, IQCE, LPA, NYX, PXN, OR5T3, RANBP10, DCAF6, SETD1B, GGT7, SPATC1, ZSWIM5, IKZF5, MAST1, HRH1, CASS4, PLEKHA6, CDH24, NPIPB9, STAC, FRMPD1, TMEM63C, NLGN3, ERBB2, CTC1, LRRC7, APBB2, ALDOA, TPCN1, POGZ, PHC3, SREBF1, CEP295, LOC400499, DMGDH, JMY, OTUD6A, RPH3AL, MAGEE1, UVSSA, RASGRP1, RUNX1T1, KMT2A, VASN, INF2, C20orf204, ACP7, HOXD8, SYBU, SHANK2, MEGF9, PPFIBP2, CLASRP, MUC17, C19orf47, MUC4, TPR, GRIA4, SRRM2, JUND, ARAP1, PLEKHG2, ZNF385A, MTCL1, PDZD2, RIN1, ARHGAP33, WIZ, TNRC6B, MORC4, WBP2, PRR14, CDCA5, PPP2R3A, ATP7B, ATXN2, GARNL3, ST3GAL6, SCUBE2, MBD6, ZNF714, DYRK1B, C2CD2L, NUP107, LSG1, CAPRIN2, SLC35G3, REDIC1, HTT, PPP1R12A, NCAM2, CLEC19A, MLIP, KIAA0586, CINP, PHF1, SEM1, ANKRD24, CCAR2, CELF4, FOXM1, EXTL3, GYPB, CARD14, PRRC2C, ATG2A, AHDC1, APMAP, LPO, CD22, GAMT, ATOSB, SIGIRR, LPCAT4, ZNF653, PLEKHG4B, RBM20, LRRC61, C4A, AFDN, COL1A1, TAF1C, TNK2, TEAD2, NEO1, MAMSTR, TLK1, DDI2, SEC31A, MMP11, DDIT4, CADPS, DXO, CHD9, PBX3, TIMM17B, ADM, SLC36A2, ARHGAP39, RNPS1, SSTR1, HJURP, SPATA31E1, NFRKB, SPEG, TIMM50, CCNJL, FZD4, THNSL2, RNF112, GNAL, SLC9A8, IRS1, DUS3L, PACC1, PTPRB, EIF4ENIF1, BAHCC1, CORO7, MTBP, ERVV-2, PCDH15, NOP2, RBBP8NL, STAT2, SNX11, HIPK2, TFE3, CUX1, FGD6, GUCY2F, EFHC2, PODXL, ADAMTS13, SRPK1, TREML2, RGS6, SRY, XIRP2, CGB2, ZFPM1, SOX9, MUC7, P2RY2, ZNF516, LBHD1, ZFC3H1, NBPF12, CCDC138, ZHX2, EPOP, TRABD2B, GLI2, POU2F2, KIAA1210, C8orf58, CAMTA2, PAN3, ITPR1, EXPH5, PHLPP1, ATF4, PPRC1, ADGRL3, TERB1, PLCB3, KIR2DL5B, TRIM8, RFX4, DHX38, RECQL4, FOXN1, CARMIL2, NELFA, JPH3, NXF1, EPHA5, CDK12, CDH6, SNUPN, PPP4R3A, FAM117A, DDX31, SNPH, ADGRF3, PLEKHA3, GCDH, PPP1R10, GGA3, EGR3, ADGB, TGFB1, ABCA8, PGGHG, CAPRIN1, LIG1, WWC1, MSI1, HAVCR1, EVI5, TEPSIN, EFCAB6, NPTXR, RTN1, ZNF683, USP19, FOLR2, NTSR2, DOCK6, STXBP5, GABRE, MDC1, QSER1, SH3TC1, CDR2, SPTBN4, KCND3, TRIM35, SZT2, NCOA1, SEC24A, TOX, RAD18, KIT, FEZF1, KCNQ3, COL18A1, TRIP12, FBRS, USP25, NPIPA5, RNF135, KCNC3, ARMC5, TRPM1, MCL1, EEF2K, HNF4G, NPAS1, MYPOP, OLAH, RBM22, GRIN2C, NBEAL1, PSRC1, ADAM22, PCED1B, CORO7-PAM16, FERD3L, KDM5C, SERPIND1, TMPRSS13, NELFE, ATXN1, MEGF6, SPDYC, HSPA9, TMEM214, CXXC1, BICD2, NSFL1C, ASAP2, RFLNA, PALLD, MVB12B, DYRK4, ARFGEF3, ZNF473, SPATA31A3, GPATCH1, ZFYVE9, SLC49A3, GLIS2, LTB4R, CEP192, TOR1AIP1, ITPKB, EIF4B, LAMTOR4, GLIS3, USP17L12, GAS2, KDM2B, DLG4, CELSR1, RACGAP1, KIF18B, PIK3C2G, ARID1B, ANKRD31, PER3, SEC24B, ANKRD12, BRSK2, LRP2, LPIN3, KRABD3, MAP1B, NCOR1, LILRB5, PRRC2A, RNF212B, ARHGEF1, LRRC37A3, SOX3, MDN1, LDB3, OSBPL5, E2F1, IL4I1, ARHGEF4, POU4F2, EPS8, TSEN54, VARS2, MNMIP1, ANKZF1, TTC7B, RIMS2, PNLIPRP2, TAB2, PCDHGB4, MAP3K21, SMTNL2, SYN2, RBBP6, TOX3, MICALL2, CD55, APEH, SIDT1, RNF183, CDR2L, IER3, NOTCH1, KANSL3, ZNF507, CREB3L2, PHF20L1, RYBP, ZAN, PALM2AKAP2, BAZ2A, USP17L18, SNAI1, SACK1D, CD34, TSC2, HIPK1, POM121L2, KMT2C, GNAS, TAPBPL, GAB1, ANLN, KLC3, PEX26, HIRA, NFIC, MACF1, PWWP2B, EML3, ZNF326, DRGX, ATMIN, BCLAF1, LTBP4, PPP1R35, GRIP2, DOP1B, TAF6, SYNGR4, AMOTL1, USP17L15, ZFPL1, GAPVD1, PARM1, SGPP1, CTNNB1, REC8, RAPH1, RANBP2, MPDZ, CCDC7, SIPA1L3, SPECC1, YLPM1, NCDN, DNM3, MLXIP, NAPA, ATF5, NUTM1, RAD54L, C12orf56, TBC1D25, PITPNM1, SNRNP27, SHANK1, USP31, SPHK2, PYCR2, PTPN22, CNTN6, AXL, PATL1, RBM10, CYP2C19, LAMB1, TBCA, CSMD2, SNX13, SP110, C16orf46, ZKSCAN8, REV3L, DHCR7, ZNF827, LAMA4, CABIN1, OGFOD2, LSM14B, TUT1, KIF21A, PNISR, TRPV6, PRMT2IP, UBE2F, SYMPK, ABHD17A, PDLIM2, ZC3H18, BRCA2, TMEM150B, HOXB5, RALGAPA2, KRTAP4-16, ARHGAP5, FMNL3, CARF, SKOR2, CILK1, CGB7, RASAL3, RGL3, TBC1D1, TOPAZ1, SLC11A1, BRD3, DAGLA, PCDHGB7, SRP72, CACNA1E, NOS1AP, BCAS1, LBR, CASKIN1, ZNF469, KIR3DL2, MTF1, KCNH3, KANSL1L, MNT, ZNF276, KDM6B, PNCK, GALT, GLB1L3, TNXB, ZNF704, ROPN1L, GC, LPIN1, MOGS, EDC3, ASCL2, NINJ2, TNKS2, ZNF766, ZNF668, CCNDBP1, ENOX2, COL6A3, DYNC1I2, CAPN13, PATJ, DSG4, MFSD6, CACNA2D4, EPB41, DYSF, KIR3DL3, BTAF1, SPATA31D1, ARPC4-TTLL3, AIFM1, KANK2, CAND2, ABLIM2, HTR5A, SULF2, ARX, SERPINA2, DYNC1LI1, PDK2, HSPA8, CDX2, BTBD1, EIF4G3, ATG9B, ZMIZ2, CRTC1, RTL9, CHTF18, PARP15, ATXN1L, TMEM209, MAP3K11, ANKRD34B, ASMT, TMEM131, INPP5D, ZNF174, TOP2A, HERC6, UBE3B, PYHIN1, ATF7, GLIS1, ZC3H4, HEG1, VILL, RALGAPB, APC, TRERF1, BCL2L2, SIGLEC15, IGF2BP3, CREBZF, ATXN7L2, C10orf71, ZCCHC14, PTOV1, ROR1, WIPF1, PRPH, AFF1, NCKAP5, KLRG2, TWIST2, INAVA, TNKS, MFF, PCDH1, RNF166, EPRS1, SULT2B1, MYO9B, GPS2, MAN2A2, OCLN, PRKDC, ROR2, AMOT, ELMO2, NHSL1, IL2RB, ITGA5, TRIM58, SETD5, BCL6, KANK4, UPK3B, CEACAM5, MMP25, ZEB1, SIGLEC1, DCDC2C, ITGA2B, RHBDD3, CPEB4, IRS4, CGNL1, FHIP1B, BAZ2B, TENT4B, CR1, RERE, GPR162, VWA8, STK36, DAB2, MAP7D3, DSCAM, TTBK1, PUSL1, ZXDC, TAF1, KCNJ14, NEURL1, ENAH, MRTFB, DGKZ, RELB, IGSF9, MAP6, TCF3, ZNF703, PPP1R15B, TNRC6C, EXD3, PLK4, PLCE1, PURG, CCL21, KRT8, AKT1S1, CDC42BPA, IL1R1, NCAM1, SEMA6C, SLC4A3, PRDM16, RAI14, TMEM255B, GPHN, ZFPM2, NEDD4L, MAP2K5, SH2B3, BEND4, HECTD4, SFSWAP, EXOC8, ANK2, PLXNB2, DNAH14, HOXA3, SENP1, SCN2A, STRA6, RAB11FIP1, TLE2, DMAC2, PROSER1, SPRR1A, MOCS3, UBE2H, COG3, RUSC2, ZNF677, MAVS, TNS3, KIF14, CSDC2, RPA4, COL5A3, SLC36A1, PDZRN3, KIF2A, FER1L6, RBCK1, SLC39A5, PRR23B, CMYA5, VCL, LRRC56, EPB41L3, LGR5, SNCAIP, ZNF335, CDH8, SPATA31D3, DICER1, SLC30A4, PARVA, FTSJ1, SH3GLB1, IL6ST, KIZ, ARHGAP44, PLXNB1, SYNPO2L, SIN3A, ACD, UNKL, ZNF83, SORBS2, PRRG2, NR3C2, C4B_2, ATXN2L, SERTAD2, IKZF4, KDM4C, LRBA, ZBTB4, NIT1, ANKS1A, BCCIP

Column: 41598_2017_5960_MOESM5_ESM.xlsx-Supplementary_Table_5-Unnamed_226
Caption: (PKSP) search to identify novel putative substrates of these kinases. The resulting search produced 1234**5**  Supplementary Table 5
Genes (342): AIFM2, SPECC1L, RSRC1, ANKS1A, KDM2A, CCL16, ZNF83, CARMIL1, OFD1, SLC39A3, HERC1, LHX9, SRSF4, ARL6IP4, TIPARP, C5orf63, FCHO1, ZC3HAV1, SHANK1, ADM, SDK1, IPO7, RAP1GAP, RNF111, LRRC41, VWA5B1, SRRM3, RGPD3, RAD52, CATSPER4, DCHS2, MYC, PGBD5, TMEM201, KRT2, LIMA1, CACNA1G, COL20A1, SH2D4A, TRIP12, MUC5AC, PPRC1, RBM15, SPATA18, SRSF5, IL9R, METRN, SRSF8, ZRANB1, PRICKLE3, RIMBP3B, RNASET2, KCNN2, NCOA4, EP400, REEP1, SRSF11, ANO8, SYDE1, CCDC9, TMC2, MUC4, FARP1, CDK13, SNPH, SRRM1, POLRMT, ATF6B, DNAJC6, SLA2, SRSF2, IKBKE, FOXG1, SMC1A, TLE2, ITGB4, PTGDR2, SSH2, FBXL19, RNF225, GSK3B, VPS51, MTHFD1, TRIP10, TTN, PTGER1, SCAF1, ANAPC1, SPAG1, TMEM177, PNN, RGPD6, HES6, SI, SCARF1, BCL9L, MAP7D1, BARHL2, SRRM4, TBX3, SSTR3, REV3L, CCDC197, USP31, CNTNAP5, GLI2, CDK12, TRA2B, WRNIP1, MAST1, PABPC3, RGPD2, RAP1GAP2, MAP3K9, PTPN6, RGPD4, MAST3, CASS4, ZNF536, PHLPP1, PC, USP22, SRGAP1, ACIN1, KRT8, CHERP, NRP1, PBX2, USP21, BRD3, PRIMA1, ZC3H18, ENTPD4, SPTBN4, TRIM9, ORC1, RNF10, SLC6A5, MIPOL1, SDHA, RGMA, AGAP2, RNF5, ABCC5, CLK2, PHF11, CASKIN2, RBM15B, INPP5K, EPHB3, RANBP6, ARGLU1, ZFC3H1, TRIOBP, MAGEB18, CIAO3, RNPS1, C1orf216, TBC1D10B, GRID1, SRSF12, OBP2B, CWC25, NKTR, FGFR4, PARP12, ACLY, NCOA6, ANGPTL4, SH3PXD2A, AFF4, PKM, MARK1, SREK1, CISH, RIPK4, KIAA1671, NPAS4, LENG8, RNF157, RGPD5, PRPF38B, OTUB1, DOCK8, PHACTR4, GPR162, MAST2, RICTOR, TBC1D32, ECT2, CDK14, SRRM2, SLC12A6, MAGEB6B, UBAP1L, RPL10A, RGPD1, USP43, KCTD3, ZBBX, LBR, REC8, PBRM1, RIMBP3, APC2, CDC25B, NDRG4, ELK1, ARNT2, CCNB3, CACNA1H, APC, CENPV, CHD9, TTBK2, ZRANB2, PLIN3, MKNK2, INCENP, CACNG2, NFAM1, COBL, KDM5C, ENTREP3, STARD5, ERAL1, RIMS1, HYCC2, SGTB, CXorf49, NCKAP5, WBP11, MKRN1, NADK, DBNDD2, SCAF4, UNC13C, ATP10D, GLI1, CCDC186, DNAH11, TBC1D16, TFF3, RPS16, RSRP1, FANCC, RALGAPA2, RPS7, FRS3, ZFP91, SLC12A4, LONP1, MLIP, RANBP2, CAMSAP1, CLASP1, CCNL2, SPRY1, NPAS3, FIRRM, GLI3, ATAD2, FZR1, DUSP10, PLXNB2, SYNGR3, KRIT1, PHRF1, RIMBP3C, DENND3, CACNG8, CHRND, CACNG4, SRSF7, HAPSTR1, DNAH17, GSG1, TRAK1, RPS6, MDFIC, GOLGA4, BRD10, EEIG2, SGTA, DVL1, MYOM3, PANK2, EMD, ITPKA, ADGRF3, SSTR5, KMT2D, ZC3H3, NKAPL, HTT, SORBS1, FBXO43, ABLIM1, DPP9, NAA60, BAIAP2L2, HK1, MLLT6, RBCK1, FYCO1, EML2, RBM23, MAST4, TRIO, NDRG2, SLBP, NCBP3, PRDM2, SRSF3, LDLRAD2, CCDC88C, RGPD8, SPO11, NPAT, SLC12A7, TAB2, SPATC1, CENPE, RGS12, NYAP2, BCLAF1, THRAP3, PRRG3, SLF2, CLASRP, ABCA3, RANBP10, ARHGEF12, SLC7A9, ZEB1, CBFA2T2, TSGA10, DCLK2, PPARD, TUBGCP3, MYO18A, ZNF395

Column: 41598_2017_5960_MOESM5_ESM.xlsx-Supplementary_Table_5-Unnamed_227
Caption: (PKSP) search to identify novel putative substrates of these kinases. The resulting search produced 1234**5**  Supplementary Table 5
Genes (224): RAD52, NR4A3, UBE2E1, SRRM3, GLI3, CREB3L2, C2CD4C, CLASRP, DOCK5, IL16, IL9R, LMNB2, CACNA1H, CCNL2, TCAIM, KRT27, WNK2, GLI1, LUZP1, RNF225, GJA1, USP44, BAZ2B, CCDC27, ARHGEF10L, PPP1R16B, DST, CHD9, BCLAF1, EIF4G3, SETD2, SRGAP1, MACF1, MARF1, NF1, GRIA4, BAZ1A, SPEG, MAGEB6B, COA8, BFSP2, DNAAF5, MED26, PNN, CYP4F8, WNT9B, GATAD2B, TACC2, TMEM200C, CELSR1, SRSF6, CPAP, KRT24, KDM2A, ATF6B, AKR7A3, MYC, NOC2L, STAR, TMEM70, GTSE1, RIPOR2, ATP8B4, THRAP3, RNF220, SYDE1, U2SURP, PRKD2, PPARGC1B, ATP6V1B1, TTC7B, AKR7L, SYN3, C2CD2L, ARMC5, KRT18, SPATC1, TMC2, PCNX1, RAD51AP1, GALR1, RANBP10, TRPV6, RPS6, SCARF1, WRNIP1, MAST3, FITM2, CSMD2, GLI2, RBM15, SMG1, COL8A2, RPN1, EEF2K, JPH2, MAGEB4, SON, SLF2, FAM161B, HADH, TMPRSS13, DNLZ, PLEKHG4B, MRPS12, PPM1H, BRD2, RBM15B, BRD3, OBSL1, RSRP1, ZFYVE26, TRARG1, LMNB1, RANBP1, KDM5C, ACIN1, RUBCN, LIMA1, TJP2, HES6, FAM53C, FAM13A, ADGRF3, KRT8, NKAPL, SRRM2, NHSL1, GDF15, ZNF185, TNFRSF6B, ZNF446, PHRF1, REC8, DAPK3, NAA38, ITPKA, CUL7, LONP1, CCNB3, NTAQ1, KANK2, CASKIN2, TRAK1, AMPH, PNISR, DDX3X, ACACA, CACNG7, DBNDD2, LRRTM3, HSH2D, TCF20, ERC2, TCEAL1, RFX7, CCT3, LUC7L2, TENM2, NFATC4, CABP1, PPP1R16A, GSK3B, RSRC1, TRAFD1, ZRANB2, TMEM143, NPAS4, ELFN1, KIF21B, PCNX3, RICTOR, PRIMPOL, COL20A1, NHSL3, MMP14, PROSER2, ZC3H18, MEOX1, GSG1, NPAS3, COL6A3, GAREM2, CUL9, HSPB1, MARK1, DNAH6, RNF111, ROBO4, EEF1D, ZFC3H1, POLRMT, TBXA2R, RNPS1, LSM11, ATOH1, TTLL5, F5, CUEDC1, SYCP1, MTSS2, TBX3, ZNF831, CASS4, ZNF395, MYO18A, DNHD1, KRT12, PI4KB, PPP1R26, UBQLN4, DAG1, GPR162, TEX13A, PKP3, RAP1GAP, SUSD3, CACNA1G, RNASET2, ITGAL, TRIOBP, ASB1, SPECC1L, MTHFD1

Column: 41598_2017_5960_MOESM5_ESM.xlsx-Supplementary_Table_5-Unnamed_228
Caption: (PKSP) search to identify novel putative substrates of these kinases. The resulting search produced 1234**5**  Supplementary Table 5
Genes (190): MAP3K13, KCTD12, TTC14, APC, PRKCD, PRKD2, PC, SYT17, FDFT1, NPAS3, ROR1, BRD3, NASP, ZDBF2, GRHL2, POLR2I, TMEM216, CELSR1, CEP350, UHMK1, LYSMD2, FRYL, EPB41L1, PLEC, DENND4C, PELP1, ZC3H18, ALS2, OTOG, HIP1R, RNF157, PNISR, GLI2, RFXAP, BOD1L1, CAMK4, KCNMB3, SMARCAD1, PRIMPOL, RSRC1, IRS4, SRRM3, BRD8, TMPRSS13, DHX37, ERC2, PER3, H2AB2, NCK1, MKI67, PPP1R3A, RAP1GAP, PLEKHG2, MAGEB6B, ANKRD63, CCDC24, RAI1, ACAP3, ZNF831, PER1, SRRM2, SLC41A1, PRR36, NR4A3, PABIR2, WRNIP1, TK2, GLI3, HLA-B, ZMAT5, TBC1D4, MTUS1, FAT2, PRKACB, CTC1, CNTROB, RNPS1, DCUN1D2, IL9R, ADGRF3, SMG1, PACS2, CACNA1G, ABCA13, PGBD5, HTATSF1, GLI1, TEDC2, CACNA1H, PIGS, TOGARAM2, ULK2, HUWE1, POMZP3, WDR81, FBRSL1, CHD9, ZNF703, NOL3, ROBO4, NCBP3, BCLAF1, CLASRP, PPM1H, TEKT2, RBM15B, TMEM40, ASAP3, HLA-C, RERGL, ATF6B, IER2, NYAP2, SUN2, GLYR1, NFATC4, WNK2, GLIS3, TBX3, SEC14L2, TCEAL1, SLAMF6, MARF1, ABCA12, CAAP1, GIGYF1, ACIN1, INPP5K, TCTN1, H2AB1, NKX1-1, PLEKHG4B, SPECC1L, PRKCG, PAIP2, ARHGEF7, SPOCD1, HIVEP1, MECOM, SRRM1, MPO, NUDT15, KLC3, SP8, NPAP1, SHANK1, ZNF8, MLKL, TOPBP1, HMX2, ATRX, PTOV1, TBC1D1, MACF1, FYCO1, LONP1, SHANK2, PTPN13, MYC, PNN, TMEM25, KIF3A, MAP3K10, ZFC3H1, RAP1GAP2, CASKIN2, HLA-A, PROM2, SPHK2, KIF13A, PTPDC1, SPG11, LRRC41, INO80, REM1, RBM15, DGKK, ESPN, CPAP, SPATA31G1, LUZP1, CASR, EVL, CUEDC1, AMER3, PRICKLE3, SYCP2L, JMJD1C, DBNDD2, RSF1
